Paper: PMC7859359
Gene lists read by software from the paper's tables and supplementary files (Rummagene). Names were converted to human gene symbols, whatever the organism studied; row order is not kept.

Column: Table_1.DOCX-0-BIU
Caption: were retrieved from KEGG (n = 225) and Reactome (n = 97) pathway database (**Supplementary Table 1**)  A total of 282 unique immune checkpoint-related genes  Click here for additional data file
Genes (19): CD247, CD3G, CD4, CD3D, GRHL2, CD3E, CD28, BTLA, CD86, KHDRBS3, TLR9, RAF1, SRC, VAV1, PPP2R5B, TBCA, CD80, CD274, CDC42

Column: Table_1.DOCX-0-GGO
Caption: were retrieved from KEGG (n = 225) and Reactome (n = 97) pathway database (**Supplementary Table 1**)  A total of 282 unique immune checkpoint-related genes  Click here for additional data file
Genes (21): CDSN, HLA-DRB3, HLA-DQA2, HLA-DPB1, GRB2, HLA-DRB5, HLA-DQA1, HLA-DRB4, GRAP2, NACC2, STAT1, HLA-DQB1, NCOR2, HLA-DRB1, HRAS, ALB, PPP2R5E, HLA-DQB2, HLA-DRA, HIF1A, HLA-DPA1

Column: Table_1.DOCX-0-ICOS
Caption: were retrieved from KEGG (n = 225) and Reactome (n = 97) pathway database (**Supplementary Table 1**)  A total of 282 unique immune checkpoint-related genes  Click here for additional data file
Genes (20): IFNG, PPP3CA, JAK1, JAK2, JUN, LSR, PTEN, IKBKB, IKBKG, ICOSLG, LAT, RELA, KRAS, IL16, IFNGR1, BTK, IFNGR2, LCK, STAT3, TRAF6

Column: Table_1.DOCX-0-LYN
Caption: were retrieved from KEGG (n = 225) and Reactome (n = 97) pathway database (**Supplementary Table 1**)  A total of 282 unique immune checkpoint-related genes  Click here for additional data file
Genes (19): MAP3K14, PPP3CB, MAPK3, MAP2K6, MAP2K3, MAPK1, MAP2K1, MAP3K3, RICTOR, MAPK13, TRIB3, MAPK12, MAPK11, MAP3K8, MCC, TLR2, MAPKAP1, MAP2K2, MAPK14

Column: Table_1.DOCX-0-MGP
Caption: were retrieved from KEGG (n = 225) and Reactome (n = 97) pathway database (**Supplementary Table 1**)  A total of 282 unique immune checkpoint-related genes  Click here for additional data file
Genes (15): PPP3CC, NFKBIE, NFATC2, NLRP12, NFKBIA, MLST8, MYB, MYD88, PTPN11, NFKBIB, NFATC1, MTOR, THEM4, NFKB1, NFATC3

Column: Table_1.DOCX-0-PDCD1LG2
Caption: were retrieved from KEGG (n = 225) and Reactome (n = 97) pathway database (**Supplementary Table 1**)  A total of 282 unique immune checkpoint-related genes  Click here for additional data file
Genes (18): PPP3R2, PDPK1, PIK3R1, GPI, RPS6KB2, PPP2R1A, PON1, TICAM2, PLCG1, TIRAP, PIK3CD, PPP2CA, PIK3CA, PIK3R3, PIK3R2, PPP2CB, PTCHD3, PIK3CB
